Source: Rummagene, which extracts columns of genes from supplementary tables. Genes are given as human symbols even where the study used another organism, and not in the table's order.

Genes (14): PSMD1, RPS13, RPS15, RPS16, RPS17, RPS18, RPS19, RPS20, RPS21, RPS23, RPS24, RPS25, RPS26, RPS5
Column: polymers-13-03747.nxml--Sample
Caption: at equilibrium (TAE) and time taken to reach 300 °C (TT300) are given in **Table 5**  Design matrix and response value for the temperature at equilibrium (TAE) and time taken to reach 300 °C (TT300)S1S2S3S4S5S6S7S8S9S10S11S12S13S14S15S16S17S18S19S20S21S22S23S24S25S26

Paper: PMC8587038
